Source: Rummagene, which extracts columns of genes from supplementary tables. Genes are given as human symbols even where the study used another organism, and not in the table's order.

Genes (22): KIF1C ZNF232 DLG4 GUCY2D ZMYND15 SLC25A35 ASGR2 GAS7 ZFP3 WSCD1 NTN1 VAMP2 TMEM107 PIK3R6 RABEP1 NLGN2 ALOXE3 ELP5 CTC1 NLRP1 RNASEK ALOX12
Column: 40104_2021_Article_667.nxml--Nearest_gene
Caption: udder health traits including udder depth, fore udder attachment and rear udder attachment (Table **2**)  Genome wide significant SNPs for goat udder traits in the New Zealand goat populationWSCD1NLRP1RABEP1ZNF232ZFP3KIF1CZMYND15ALOX12RNASEKASGR2DLG4ELP5NLGN2GUCY2DALOXE3VAMP2TMEM107CTC1SLC25A35PIK3R6NTN1GAS7

Paper: PMC8832686
